Paper: PMC7417708
Source: Rummagene, which extracts columns of genes from supplementary tables. Genes are given as human symbols even where the study used another organism, and not in the table's order.

Column: JCMM-24-9332.nxml--Canine_gene_symbol
Caption: gene symbols (Table S1). Among the selected gene symbols, 38 were differentially expressed between DH8**2**  Manually generated list of canine gene symbols associated with epithelial to mesenchymal/mesenchymal to epithelial transition (EMT/MET), invasion, and angiogenesis, differentially expressed in non‐infected and persistently canine distemper virus‐infected DH82 cellsTUBA4ALAMA3WLSITGA7CXCR4LTBP1CLTCL1IGF2RIGFBP7BHLHE41RAB6BCAV1RASA1TGFB2CAV2FN1ITGA6ITGB1RAB13LEF1FZD2MYOFFGF2LRP1AMFRILKPDGFRLTGFBR1CSNK1G1GSK3BCD44SENP7TWIST1CTNND1TGFBIKRT8CDH2
Genes (36): TGFBI, LRP1, GSK3B, ITGA6, CD44, LTBP1, IGF2R, CAV1, WLS, FGF2, RAB13, SENP7, FN1, FZD2, ITGB1, PDGFRL, RAB6B, KRT8, RASA1, LAMA3, CTNND1, CAV2, MYOF, TGFB2, TGFBR1, CDH2, BHLHE41, AMFR, TWIST1, IGFBP7, TUBA4A, ITGA7, CSNK1G1, CLTCL1, LEF1, ILK

Column: JCMM-24-9332-s009.xlsx-MICROARRAY_DATASET_ORDERED-Canine_gene_symbol
Caption: on previously published lists, 13 , 14 which were further modified and extended (Table **S1**)  Table S1  Click here for additional data file
Genes (83): CDH1, IGFBP7, MMP2, CD34, ITGB1, SMAD2, APC, KRT18, CXCR4, ILK, PDGFRL, CLTCL1, WNT7B, WIF1, CTNNA3, BHLHE41, ITGA7, WNT8B, ZEB1, ZEB2, LRP1, LRP5, AMFR, IGF2R, FN1, TGFBI, WNT4, WNT6, CAV1, GPI, CTNND1, CTNNB1, GSK3B, KRT14, FZD2, DES, WNT11, IGF2, LEF1, MTOR, FGF2, WNT7A, WNT5A, WNT2, TGFBR1, KRT8, VIM, WNT8A, CD44, WNT9B, CTNNA2, SMAD3, SYP, CAV2, SNAI1, CCN4, TWIST1, LTBP1, RAB6B, CSNK1G1, CDH2, WNT1, SENP7, WLS, WNT3, CD99, TGFB2, WNT10A, MYOF, WNT16, CTNNBL1, ITGA6, SNAI3, RASA1, WNT9A, SNAI2, CTNNA1, LAMA3, TUBA4A, AXIN1, WNT10B, WNT5B, RAB13
